Paper: PMC12593861
Source: Rummagene, which extracts columns of genes from supplementary tables. Genes are given as human symbols even where the study used another organism, and not in the table's order.

Column: 40478_2025_2141_MOESM6_ESM.xlsx-PFA_both-SYMBOL
Genes (80): ABCC8, ABCC9, ABHD6, AK4, ALDH1L1, APBA1, AQP4, ARAP2, ARHGAP20, ARHGAP31, ATP1A2, CACNG7, CDH10, CGREF1, CNTFR, CSF1, CST3, CTNND2, DACT3, DBI, DCLK1, DDIT4, DIPK1C, DPP6, EPHA7, EYA2, EZHIP, F3, FAM110B, FAM110C, FAP, FMN2, GPM6A, GPR137B, GPR143, GPR37, GRIA4, GRIN2D, HEPACAM, HIF3A, ID2, KCNN1, KCNT2, LRP1B, LSAMP, LYPD5, MAPT, NBPF10, NBPF14, NBPF3, NPAS3, PAG1, PAQR6, PCDHA7, PCDHA8, PCDHA9, PDE4A, PDE4DIP, PDXK, PIGZ, PLCL2, PLPPR3, PPFIA4, PRODH, PRRG3, PTCHD1, RGS11, RGS20, RHOBTB3, RLBP1, RORB, SDK2, SEPTIN3, SHISA6, SRGAP2B, STXBP5L, TRIL, VGLL3, YBX2, ZNF275

Column: 40478_2025_2141_MOESM6_ESM.xlsx-PFA_hNPC5-SYMBOL
Genes (128): ABCC8, ABCC9, ABHD6, AHCYL1, AK4, ALDH1L1, APBA1, AQP4, ARAP2, ARHGAP20, ARHGAP31, ATP13A4, ATP1A2, ATP1B2, AXIN2, AZGP1, BHLHE40, BNIP3, C4A, CACNG7, CDH10, CERCAM, CGREF1, CNTFR, CSF1, CST3, CTNND2, CXCL3, DACH1, DACT3, DBI, DCLK1, DDIT4, DIPK1C, DPP6, EDNRB, EPHA7, EYA2, EZHIP, F3, FAM110B, FAM110C, FAP, FMN2, GABRA2, GASK1A, GPM6A, GPR137B, GPR143, GPR37, GRAMD2A, GRIA4, GRIN2D, GRK3, GSTM2, HEPACAM, HIF3A, ID2, IGDCC4, ITM2C, KCNN1, KCNT2, KCTD6, LGALS3, LRP1B, LRRN2, LSAMP, LYPD5, MAPT, MLC1, NBPF10, NBPF14, NBPF26, NBPF3, NFATC4, NPAS3, PAG1, PAQR6, PCDHA7, PCDHA8, PCDHA9, PDE4A, PDE4DIP, PDXK, PEA15, PEBP4, PIGZ, PLCD1, PLCL2, PLEKHO1, PLIN4, PLPPR3, POLN, PPFIA4, PRKCA, PRODH, PRRG3, PTCHD1, RASL10B, RGS11, RGS20, RHOBTB3, RLBP1, RNF32, RORB, RSPO4, SCNN1B, SDK2, SEPTIN3, SERPINE2, SHISA6, SLC13A3, SLC6A12, SLC6A13, SRGAP2B, STXBP5L, TBX19, TCF4, TG, TNC, TRIL, TRPS1, VGLL3, VIPR2, WNT9B, XIRP1, YBX2, ZNF275

Column: 40478_2025_2141_MOESM6_ESM.xlsx-PFA_hNPC6-SYMBOL
Genes (176): ABCA3, ABCC8, ABCC9, ABHD6, ACSS1, AFF3, AK4, ALDH1L1, ANGPTL1, APBA1, APBA2, AQP4, ARAP2, ARHGAP20, ARHGAP31, ARL10, ATP1A2, BEGAIN, CACHD1, CACNG4, CACNG7, CAMKV, CAVIN4, CBS, CDH10, CERS6, CGREF1, CNKSR2, CNTFR, CNTNAP3B, COL23A1, CP, CSF1, CST3, CTNND2, DACT3, DBI, DCBLD1, DCLK1, DDHD1, DDIT4, DENND4B, DGKG, DGKI, DIPK1C, DPF3, DPP6, DPYSL2, DTX4, ELOVL2, EPHA7, EPOP, EYA2, EZHIP, F3, FAM110B, FAM110C, FAM171A2, FAP, FMN2, FXYD1, FXYD7, GLI3, GNG4, GORASP1, GPM6A, GPR137B, GPR143, GPR27, GPR37, GREB1, GRIA4, GRIN2D, GYG2, HEPACAM, HIF3A, HILPDA, HK2, HOMER1, ID2, IGDCC3, IGF2BP3, IL17D, IL17RA, INAVA, KCNJ10, KCNN1, KCNT2, LGI1, LGI4, LIFR, LRFN1, LRFN5, LRP1B, LRRN1, LSAMP, LYPD5, MAP1LC3C, MAPT, MCRIP1, MEIS1, MEIS3, MFHAS1, MIIP, MYO16, NALCN, NAV1, NBPF10, NBPF14, NBPF3, NLGN2, NPAS3, OLFML1, PAG1, PAQR4, PAQR6, PCDH7, PCDHA7, PCDHA8, PCDHA9, PCP4, PDE3B, PDE4A, PDE4DIP, PDXK, PGAP4, PIGZ, PKIA, PLCL2, PLEKHH2, PLIN5, PLPP7, PLPPR3, PPARG, PPFIA4, PRKCE, PRODH, PRRG3, PTCHD1, RAPGEF4, RGS11, RGS20, RHOBTB3, RLBP1, RORB, RSPO2, S100B, SDK2, SEPTIN3, SHISA6, SLC2A4, SLC35F1, SLC43A2, SLC7A2, SNTG2, SORCS1, SRGAP2B, SRRM3, SRSF12, STXBP5L, TMEFF1, TMPRSS5, TNFRSF11B, TRIL, TRIM71, TTLL4, TTPA, TYRO3, UNC13A, VGLL3, WFIKKN1, YBX2, ZIC1, ZMAT4, ZNF275, ZNF395
